Source: Rummagene, which extracts columns of genes from supplementary tables. Genes are given as human symbols even where the study used another organism, and not in the table's order.

Genes (10): CARD11 PON1 SVOPL RARRES2 HOXA4 GRB10 HTR5A GLI3 MAD1L1 PRR15
Column: epi-9-351.nxml--Gene
Caption: We found significant differential methylation that passed our three step filtering process for **2**  Table 2. Differential expression of genes and location of DMRs in relation to gene expression regulatory elementsMAD1L1CARD11IntergenicRPS2P32HOXA4PRR15GLI3GRB10SGCE/PEG10PON1SH2B2, area 1SH2B2, area 2MEST/MESTIT1SVOPLHTR5ARARRES2

Paper: PMC4053454
